Paper: PMC7587636
Source: Rummagene, which extracts columns of genes from supplementary tables. Genes are given as human symbols even where the study used another organism, and not in the table's order.

Column: main.nxml--Gene
Caption: using Basic Local Alignment Search Tool (BLAST) at National Centre for Biotechnology Information (NCBI; **Table 2**)  Sequences of the oligonucleotide primers used in quantitative real-time PCR and the publicly available sequences they were designed fromForwardACTBEEF1A1SDHAGnRH-IGnIHGnRH-RIGnRH-RIIIGnIH-RLHFSHNPYPOMCLEPR
Genes (8): ACTB BRD2 EEF1A1 LEPR NPY PLOD1 POMC SDHA
